Paper: PMC9165397
Source: Rummagene, which extracts columns of genes from supplementary tables. Genes are given as human symbols even where the study used another organism, and not in the table's order.

Column: NRR-17-2778.nxml--Antibody
Caption: **Table 3**  Primary antibodiesBDNFNGFRMPONGFGAPDHIL-1βPro-IL-1βTNF-αβ-Actin
Genes (5): BDNF, GAPDH, MPO, NGF, NGFR
